Paper: PMC10880945
Gene lists read by software from the paper's tables and supplementary files (Rummagene). Names were converted to human gene symbols, whatever the organism studied; row order is not kept.

Column: atv-44-666-s001.pdf-14-Target
Genes (12): GAPDH AMOTL2 EZH2 ZMPSTE24 KLF2 CCN2 ANKRD1 YAP1 LMNA LMNB1 CCN1 KLF4
